Paper: PMC12132866
Source: Rummagene, which extracts columns of genes from supplementary tables. Genes are given as human symbols even where the study used another organism, and not in the table's order.

Column: JAH3-14-e036193.nxml-Table_4-Gene
Genes (60): LPL KDR CYP2C19 CASP3 P2RX1 TLR3 PDE3A SST RPA1 HTR2A CYGB PLCE1 TMOD4 CORIN WBP1L SLC39A14 UCP2 KIT ADIPOQ APOE VEGFC TIMP2 MC4R SERTAD2 KLKB1 ZDHHC2 EDARADD SOCS3 SGCZ S100A10 MTR NT5C2 EDN1 KNG1 BORCS7 CYP2C9 PHACTR1 RBP4 PDE4D LPP TNFRSF1B ABCC9 CYP17A1 SLC1A4 MEIS1 RBM47 TGFB1 ALPK2 TBX2 PRKCA CDH13 MFN2 ZZEF1 CNNM2 TENM4 RYR2 ARHGEF17 KCNT1 ACE PHGDH

Column: JAH3-14-e036193-s001.pdf-39-Gene
Genes (10): RYR2 EDARADD SERTAD2 TMEM207 PHGDH KAZN MFN2 CLDN16 MTR S100A10

Column: JAH3-14-e036193-s001.pdf-41-Unnamed_4
Genes (6): TENM3 XXYLT1 TFRC LPP DDX60 TLL1

Column: JAH3-14-e036193-s001.pdf-43-Unnamed_4
Genes (5): P2RX1 RABEP1 WSCD1 RPA1 ZZEF1
